Source: Rummagene, which extracts columns of genes from supplementary tables. Genes are given as human symbols even where the study used another organism, and not in the table's order.

Genes (14): PER3, PER1, NPAS2, RORB, CRY2, CLOCK, VIP, CSNK1E, PER2, VIPR2, CRY1, TIMELESS, RORA, TEF
Column: Table_3.XLSX-circadian_SNP_assoc_neuropsych-Unnamed_1; Table_3.XLSX-Tier_Categories-Unnamed_0
Caption: participant age, education level, and sex were used to assess whether any of the **3**  Click here for additional data file

Genes (8): RORB, NPAS2, TIMELESS, RORA, PER2, CLOCK, TEF, PER3
Column: Table_3.XLSX-Final_List-Unnamed_0; fpsyt-09-00597.nxml--Gene_symbol
Caption: participant age, education level, and sex were used to assess whether any of the **3**  Click here for additional data file

Genes (10): PER3, NPAS2, CLOCK, RANGAP1, PER2, RORA, ACO2, RORB, TEF, TIMELESS
Column: Table_1.DOCX-0-Supplementary_Table_1_Minor_allele_frequency_MAF_and_Hardy_Weinberg_equilibrium_HWE_values_for_genetic_variants_assessed_in_the_motor_vehicle_collision_cohort
Caption: for analyses based on previous association with PTSS or related neuropsychiatric disorders (see Table **1**)  Click here for additional data file

Genes (5): BMAL1, NPAS2, TEF, RORB, RORA
Column: fpsyt-09-00597.nxml--Gene_name; fpsyt-09-00597.nxml--Unnamed_0
Caption: In repeated measures mixed model replication analyses, TEFrs575832**4**  Relationship between genetic variants in circadian rhythm genes and posttraumatic stress symptoms in individuals following sexual assault (SA, n = 274) and major thermal burn injury (MThBI, n = 68) traumaGene nameRORBBMAL1RORANPAS2TEF

Paper: PMC6249322
